Paper: PMC13559710
Gene lists read by software from the paper's tables and supplementary files (Rummagene). Names were converted to human gene symbols, whatever the organism studied; row order is not kept.

Column: v1.xml-Table_1-Gene
Genes (9): AR, ATN1, ATXN1, ATXN2, ATXN3, ATXN7, CACNA1A, HTT, TBP
